Paper: PMC1847513
Gene lists read by software from the paper's tables and supplementary files (Rummagene). Names were converted to human gene symbols, whatever the organism studied; row order is not kept.

Column: 1471-2474-8-29.nxml--specificity
Caption: was analyzed by reverse transcription-polymerase chain reaction (RT-PCR) using the specific primer sets (Table **1**)  primer sequencesEDG1EDG2EDG3EDG4EDG5EDG6EDG7EDG8COX2GAPDH
Genes (8): LPAR2, GAPDH, S1PR3, MT-CO2, S1PR5, S1PR2, LPAR3, S1PR4
